Gene lists read by software from the paper's tables and supplementary files (Rummagene). Names were converted to human gene symbols, whatever the organism studied; row order is not kept.

Genes (20): ASAP1 ASCC3 CCNC COQ3 CYRIB FBXL4 GRM4 HMGA1 ITPR3 LPCAT1 LRATD2 MMS22L MYC PNISR POU3F2 SCUBE3 SIM1 SNRPC UQCC2 USP45
Column: 41380_2021_1241_MOESM1_ESM.docx-1-Gene
Caption: bioinformatics analyses were performed by CeGaT GmbH (Tübingen, Germany). For details, please see Tabs. **S1**  Supplemental Material and Results

Paper: PMC9054668
